Paper: PMC6639383
Source: Rummagene, which extracts columns of genes from supplementary tables. Genes are given as human symbols even where the study used another organism, and not in the table's order.

Column: 41467_2019_11019_MOESM1_ESM.doc-1-Gene
Caption: lymphoma, thymoma, liver hepatocellular carcinoma, pancreatic adenocarcinoma, stomach adenocarcinoma, and skin cutaneous melanoma ((Fig. **1a**)  Supplementary Information
Genes (8): TNF, VEGFA, PRKCSH, ERO1B, GAPDH, XBP1, DNAJC3, HSPA5
